Paper: PMC11826463
Source: Rummagene, which extracts columns of genes from supplementary tables. Genes are given as human symbols even where the study used another organism, and not in the table's order.

Column: NRR-20-2862.nxml-Table_1-Name_of_gene_human
Genes (7): NAT1, NAT10, NAT14, NAT16, NAT2, NAT8, NAT9
